Paper: PMC7353720
Gene lists read by software from the paper's tables and supplementary files (Rummagene). Names were converted to human gene symbols, whatever the organism studied; row order is not kept.

Column: 12864_2020_Article_6874.nxml--Gene_in_region_1
Caption: with the remaining regions by examining the genome wide signals from the GWAS Catalog [**3**]  Co-expressed gene pairs and their common associated diseases/traitsCADM3DAP3DARCDCST2SLAMF7NDUFS2ASH1LJMJD1CCCDC6CTNNA3REEP3BICC1
Genes (13): MTF2, PKN2, AK5, FRMD4A, NEBL, CAMK1D, PIP4K2A, CELF2, GFI1, ADGRL4, PLXDC2, FAM107B, DPH5

Column: 12864_2020_Article_6874.nxml--Gene_in_region_2
Genes (12): BICC1, REEP3, JMJD1C, NDUFS2, DAP3, CTNNA3, SLAMF7, ACKR1, ASH1L, CADM3, DCST2, CCDC6
